Gene lists read by software from the paper's tables and supplementary files (Rummagene). Names were converted to human gene symbols, whatever the organism studied; row order is not kept.

Genes (818): SHC2 NBPF9 CLSTN2 DOK1 PTPRF DYNAP TNRC6C ELP5 MYLK PRAMEF1 ATP7B FANCD2 ATXN2L CDC50B FLG SPDYE6 PDLIM3 CCDC74B KATNB1 GCC2 DNAAF1 SIGLEC11 ABHD16B ZNF676 DIPK2A SLC15A5 SLAIN1 DHRS13 DMBT1 ANKRD30B ADAMTS1 ASB17 CCDC88C CD34 LRRIQ1 GPR20 ASPN ZNF705A CC2D2A SLX4 MUC16 HYDIN DMRTA1 PRAMEF4 CDKL4 CRYBG2 ZFPM1 IZUMO2 MEX3D KRT28 ABCB11 CDKL2 SHANK3 TCP11 SLC30A1 CASKIN2 NOTCH4 ADAMTS17 ATXN1 FOXD4L6 TTLL7 PDP2 XIRP2 PCDHB13 ADSL ACTL8 LHFPL4 SPATA31A3 MEI1 CFAP90 TWNK HRNR NDST1 PADI1 SLC16A11 DOCK11 TSGA10IP KIF13A TMEM247 MRGPRD SERTAD2 PSMD9 PIP4K2C SIPA1L3 TMEM89 CDK10 CFAP99 RRP1B RNF19B RNF112 PI4KB ESX1 ARHGAP23 MAST4 NAIP POLRMT DNA2 NCOR1 FERMT1 ELF1 FGD6 FOXD4L1 RASAL3 HSPG2 MUC20 CASP8AP2 SLC44A4 RCAN3 PDC TRIM7 SNTB1 MRPS10 SKIDA1 SERPINE1 PLOD3 HAP1 BCR ANKRD11 PRB1 EDEM1 TRIM51 PABPC1 GPR107 MUC6 NELL1 WDR87 PSMC3IP HMCN2 MST1 ACR ADGRL3 HLA-B CLIC5 PPIAL4G HECW2 POTEG TTLL3 FBXO43 MTCL1 RBP3 CNTNAP3B PXDNL PLCE1 BBS4 RYR3 POTEE TRIM35 IL12RB2 DCLRE1C SAMD14 GAS2L1 ESRRA MYH10 MYH14 PTPMT1 DRD4 MAST2 PRSS3 AHNAK LTBP1 WDR5B GGN GOLGA6L2 SIRPB1 CLCNKB PPP6R3 CFAP57 ZNF318 RIF1 PDE12 ANKRD36 PLB1 FBXO40 GALT KRTAP9-7 ADAMTS7 DPT NHSL2 MCPH1 AR MAPK12 RHBDD1 APPL2 MUC5B MCM7 KRTAP5-2 USP48 KIAA1586 PRB4 DSP TUBB8 FAT1 POP1 FLYWCH1 MUC21 MUC12 NOS1 KRT20 KIF21A RPF1 KAT8 ZIM3 ZNF83 POTED TPBGL ZNF160 ZNF404 SRMS TFIP11 NEFH ZAN TAS2R30 NEK7 SLC25A38 PABPC3 ZNF716 KMT2C GOLGA8M C2orf81 ZIC5 MICAL2 FOXH1 MPP7 HMX1 OR52E2 MYCBP2 EPHX2 NMS KLHL17 KRTAP1-1 HEG1 DNAH11 HAPLN1 TIAM1 RECQL5 HLA-DRB1 UBR3 OBSL1 MBTPS1 GPAM ARCN1 ZNF678 USP17L10 NCF1 UGT1A3 EEA1 CHRND PDE4DIP ZNF30 GOLGA8J COG8 FOXJ3 PCDH12 MUC19 EXOC3L4 ALOX12B USP54 TRIO PDZD7 MAML3 ZNF107 C1orf167 KAT6B TMPRSS5 C1QTNF4 NOTCH3 MADCAM1 ATF6 ZNF141 MEIOC CLCNKA ACSM2A FAM120B SALL3 CCT8L2 JADE1 PASD1 TAS2R43 RAET1E GNPTAB SPATA31C2 THNSL1 SRGAP2 GOLGA6L6 TMC3 CCDC181 LRRC37B LRP1B SPRR3 NBPF12 NUTM2B IWS1 CXorf58 FTO CHRNE GOLGA8R GAK ST6GALNAC1 GARIN2 KIFC1 DOCK4 PLIN1 TENM4 LILRA6 CIROZ SPTBN2 CLCN2 PCCA SNAI3 SOWAHA VIPR1 KDM3A VPS13C CYP21A2 EIF2AK4 ANKAR SLC6A6 ARHGEF5 ACSS1 IL17RC SPATA31D1 CAMSAP3 MMEL1 OPA1 SDSL NOG COL27A1 FDFT1 KHDC3L ALPG CTAGE15 GPR157 PAK5 SCYL2 MYOF CCDC183 BATF3 SYDE1 HR HNRNPCL2 MEF2A NBPF15 PRB3 ALKBH1 PPP1R36 PUS7L XKR9 RANGRF NPIPA1 HCN1 ABHD17A MMP17 DST KMT2D RPS24 ZNF469 OR4D10 SANBR EGLN1 TBX18 HELZ2 CACNA1F USP17L17 DNAJA3 KRTAP2-3 MUC4 SLC25A5 TRIM64 IL15RA C10orf88 SNIP1 CCT3 FRG1 LRRC37A3 IGSF8 ZBTB6 KCNJ4 LAMA5 KLHL38 PCLO SMTN UTF1 UAP1L1 PEAR1 OR2T35 IGSF5 ZNF534 ANKRD12 LARS1 ANKRD36B BMP6 TBP SAMSN1 PLD4 CEP104 ZNF208 ITIH5 A2ML1 PHF3 CLTCL1 ACAN HLA-DRB5 TNS1 SART3 SPPL2B IRX2 KLHL33 NETO1 ABCC4 HOMEZ EHBP1L1 TSHZ3 DCP1B NUCLEOLIN SLC9B1 RPGRIP1L ADGRF3 PRR35 KRTAP5-3 CABP2 IVL FICD TSSK1B STRC PODNL1 POTEC ARR3 CYP4F3 PLD1 TPSAB1 LRIT3 TNRC6A CLIC3 TMEM114 DNAH1 C1orf56 SLC2A2 TNC PROSER1 EIF5AL1 TACC2 RABEP2 GOLGA8O BRIP1 KIRREL2 EDN2 RDH13 DNAJC13 ZBED6 GOT1 ARHGEF38 PTGR1 ZGLP1 TLR4 IFNA10 POGLUT3 MINDY2 MSH2 OTP KIF1B MFAP3 PLCL2 LRRK1 SLC12A2 AGT PSPH YTHDC2 ABCC1 TAS2R31 COL6A6 SORL1 SVIL BAG3 TCHH GXYLT1 KIF25 BAZ1B GGACT OR11H2 QTGAL KCTD3 RECQL NPC1L1 LRRIQ3 UBXN11 MPP2 GDF9 VIT RFTN2 GRIN3B NALF1 ACBD5 LYSMD1 MROH5 SIRPG IGFBP2 DMGDH COL15A1 PCNT CEP95 TAS2R19 DAB2IP NKX3-2 FOXD4L3 GSTZ1 CDH22 ZNF493 MN1 TANC1 TFB2M SLC35G4 ARHGAP45 MRTFA PAPSS1 BRD10 IFT74 PARP4 OSGIN2 EXOC1 HERC2 NPIPB3 TTN CPSF1 FFAR2 NBPF1 AKAP13 KRTAP9-1 TMEM52 KCNQ2 LMNTD2 MCC ZPR1 DOHH DNER TMEM108 GUSB GLT1D1 PDF RGPD3 CHD5 WDR89 ADGRF4 OR6S1 IFNA13 SPATA31A1 TAB1 OR4L1 IGFN1 POM121 RAD21 HLA-A HTR1A SMG1 GLP1R SPTB SYN2 MTA1 ADCY7 MUC2 CNTNAP4 FIG4 TMCO4 TRIM64B GSTT1 MAP3K14 PKP3 GDPD2 SP100 RRP1 RECQL4 RESF1 BTN2A1 B3GNT2 ENTREP3 PTPRQ GM2A TMEM222 TMEM128 APOBR MRPL22 THAP4 CRB1 GNE ANGPTL5 LDB3 ADAMTS13 OR2T34 ZUP1 RNASEH2B IL1R2 BAZ2A CYP2W1 RPEL1 DOCK3 MTCH2 UBXN6 SV2A CTRB2 DNAH8 LRPPRC HAVCR1 DCDC1 UBQLN3 GEMIN5 NBPF20 IGSF22 HSDL1 USF3 ATP9A DNAJB8 MAN2A2 EXTL3 POU6F1 CYP2F1 FAM186A OR4F21 SPAG11B MAP1S PDHA2 TBC1D9 KRTAP10-2 ZZEF1 CELSR2 BCOR CHAF1A MYO5A MC1R PCOLCE2 MPEG1 HEPH CDC42BPG ROBO3 TRMT5 ZNF479 COL6A3 ABCA7 PUM3 NSMAF CCKAR GOLGA8K MUC3A TPSD1 MST1R OR10G8 ZNF592 MYO18A TBL2 ZNF595 ZNF497 ARFGEF2 ARHGEF26 DHRS2 CATSPER1 ADRB1 FOXD4L5 TAS2R46 POLA1 ANKRD35 CGREF1 EML1 TIMCC OR52E8 POTEM CCZ1 APOBEC3B OXER1 DNAJB12 HADH PKD1L3 PDGFRB OR11H12 PRDM9 CEL LGR5 NXPE2 INTS2 RP1L1 ARMCX4 COASY TPTE2 GOLGA6D CD36 RIMBP3 IFNAR2 TMEM132A CFAP251 PKD2 MDH2 GZMH TRAK1 PRIM2 NBPF11 ADCY9 HEXA HSP90B1 TLR10 ABCB5 IGF1R FRG2B PTTG2 ABT1 NUP188 NPIPB6 TEKTL1 CDKN1A CNN2 KALRN TBC1D26 HLA-DQB1 KRTAP1-3 LRRC36 ZNF93 NEIL3 CDHR1 CDC20B DPY19L4 PDE11A OGFR JPH3 PRR36 PPARA GOLGA6C CD248 MUC5AC HLA-DQB2 HLA-DQA2 ZNF717 CEP192 ORC1 GPRIN2 CLSTN3 METTL15 LRP6 DNAAF2 PRSS1 ADGRG6 SSC4D SLCO1A2 PCNX1 PLEKHG6 KIF7 PRUNE2 EOMES ABL2 FBXW4 CRMP1 EYA1 KRT10 DSPP SIGLEC5 KRT18 OR13C9 TRIM34 ATN1 FABP4 GALR2 RUFY4 FOXB1 THSD4 GPRIN1 PLIN4 PLEC SHISA6 CHD8 TMPRSS11B NLRP1 EIF4E1B ASTN1 TRIM67 DDX56 UBAP1 LARP4 LAMA1 KLK14 HTR3A FNDC1 EOGT ZBTB25 HCAR2 SLC8A3 NEB OR13C3 MYOM2 LAD1 KYAT1 PDCL3 FREM3 MAGEC1 SSC5D MACF1 PEAK3 REXO1 B9D1 SRA1 HIVEP1 FAM8A1 EPS8 CTSB SIPA1L1 S100A9 METTL6 CTSC CYP4A11 KIF18B CARD14 LILRB4 CLEC18B L3MBTL2 ACO2 GPR179 AGAP9 KCNK13 CEMIP2 CLBA1 NBPF10 NBPF6 ATP8B4 AHNAK2
Column: 12881_2019_864_MOESM2_ESM.xlsx-Sheet1-Gene_refGene
Caption: subjected to WES analysis and all the variants observed were summarized in Additional file **2**  The list of all variants in the proband. (XLSX 2155 kb)

Paper: PMC6670124
